Source: Rummagene, which extracts columns of genes from supplementary tables. Genes are given as human symbols even where the study used another organism, and not in the table's order.

Genes (12): AKT3, CCND1, MAPK11, MSH2, BCL2, CYCS, TP53, MYC, GRB10, SMAD4, TGFBR2, IGF1
Column: 41598_2022_Article_13297.nxml--Genes
Caption: to the selected datasets (Fig. 1). A total of 80 miRs (33 up-regulation and **4**)  The candidate genes in rectal cancer patientsMAPK11AKT3MYCCCND1CYCSIGF1TGFBR2GRB10BCL2SMAD4TP53MSH2

Paper: PMC9163174
